Source: Rummagene, which extracts columns of genes from supplementary tables. Genes are given as human symbols even where the study used another organism, and not in the table's order.

Genes (37): PMPCB, H2BC5, TRIM33, TFG, HNMT, RRAGA, RAB1A, HMGB1, CHAF1B, CENPE, CAMTA1, UBE2E3, REPS1, ATAD2, BNIP3, USH1C, TMCC1, CXADR, TRAPPC4, MANF, ANKHD1, ZCCHC14, VAMP8, PARK7, ZMYND11, CAST, LAMA4, RND3, COG4, CORO1C, SAA4, PI3, XPO1, RIOK3, PTGR1, HSD17B10, ZNF226
Column: 1471-2164-12-485.nxml--Gene_Symbol
Caption: degradation of target genes, provides opportunities for validation of predicted targets using microarray profiling [**2**]  Reverse regulatory association of 3 differentially expressed miRNAs and their 37 predicted target genes in HCV replicon clones vs. Huh-7CAMTA1CASTCORO1CPARK7REPS1RND3#SAA4TMCC1TRAPPC4UBE2E3VAMP8ARMETHADH2HIST1H2BDHNMT▲LAMA4LTB4DH#PI3RIOK3#RRAGAZMYND11CENPE§ZCCHC14XPO1▲ATAD2TRIM33RAB1ATFGPMPCB▲ZNF226ANKHD1CXADRCHAF1B#HMGB1▲BNIP3COG4USH1C

Genes (17): XPO1, CORO1C, UBE2E3, CHAF1B, HMGB1, TRIM33, RRAGA, TRAPPC4, ATAD2, H2BC5, COG4, RND3, REPS1, VAMP8, RAB1A, PI3, CAST
Column: 1471-2164-12-485-S2.XLS-Supplementary_Table_2-Unnamed_3
Caption: the Ubiquitin proteasome pathway were also present in the dataset (Table 3). Additional file **2**  Additional file 2Table S2. Individual genes in each of the classification groups found to be significantly enriched in the set of 37 genes by Panther  Click here for file

Paper: PMC3224138
